Paper: PMC9493242
Gene lists read by software from the paper's tables and supplementary files (Rummagene). Names were converted to human gene symbols, whatever the organism studied; row order is not kept.

Column: DataSheet_2.xlsx-Table_S3-Table_S3_Prognostic_analysis_of_SNHGcluster_related_DEGs_using_a_univariate_Cox_regression_model
Caption: Click here for additional data file
Genes (104): ACTG2, ADAMTS14, ADAMTS20, ADRA2B, ANO1, APELA, AREG, ATP13A5, B4GALNT1, BDKRB1, C5orf46, CAVIN1, CBLC, CD1B, CD300E, CLRN1, COL12A1, COL22A1, COL6A3, COL8A1, COMP, CPN2, CRISPLD2, CTSG, DEFA3, DEFA4, DEFB124, DLL1, DPT, EPPK1, EREG, ESR2, FAM20C, FDCSP, FGF7, FN1, FREM3, GDF3, GJB2, H2AC25, HAS1, HRH2, IL24, IL2RB, IL31RA, IRX3, ITGA11, ITGA3, JCHAIN, KCNN4, KRT18, KRT3, KRT8, KRT80, LIF, LOXL1, LRRC66, LTBP2, LZTS1, MICAL2, MINDY4B, MME, MMP13, MRC1, MRGPRX4, MSTN, MXRA5, NECTIN4, NRTN, PCDH15, PHOX2B, PLA2R1, PODNL1, PPL, RIN1, ROS1, RPRM, RTL3, RUNX1, SBSPON, SCG2, SCNN1A, SDR9C7, SFRP2, SGCB, SH3RF2, SHH, SLC35E3, SLC38A4, SMCP, SPACA3, STC1, SUSD5, TFAP2C, THBS1, TMPRSS2, TNS4, TSPY2, VDR, VSTM2A, ZNF488, ZNF560, ZNF676, ZNF732
